Gene lists read by software from the paper's tables and supplementary files (Rummagene). Names were converted to human gene symbols, whatever the organism studied; row order is not kept.

Genes (47): ALK ATR BLM CCND1 CTNNA1 ERBB2 ETV1 ETV6 FANCE FANCI FGF19 FGF2 FGF3 FGF4 FGF5 FGFR4 HSD3B1 KDM5A KIF5B KMT2A LAMP1 MDM4 MET MST1R MYC NBN NEGR1 NOTCH2 NRAS NTRK1 NTRK2 PAX3 PDGFRB PIK3CA PIK3CB PPARG PREX2 PRKN RAD21 RAD51C SLX4 SPEN TGFBR2 TOP2A TP53 XIAP ZNF217
Column: MOL2-19-2056-s001.xlsx-Summary-Unnamed_1

Genes (40): ALK ATR BLM CCND1 CTNNA1 ERBB2 ETV1 ETV6 FANCE FANCI FGF19 FGF3 FGF4 FGF5 FGFR4 HSD3B1 KDM5A LAMP1 MDM4 MST1R MYC NBN NEGR1 NRAS NTRK1 NTRK2 PAX3 PDGFRB PIK3CA PIK3CB PPARG PREX2 PRKN RAD21 SLX4 SPEN TGFBR2 TOP2A TP53 ZNF217
Column: MOL2-19-2056-s001.xlsx-CTC-SGC-01a_m14-Biomarker

Genes (41): ALK ATR BLM CCND1 ERBB2 ETV1 ETV6 FANCE FANCI FGF19 FGF3 FGF4 FGF5 FGFR4 HSD3B1 KDM5A KIF5B LAMP1 MDM4 MST1R MYC NBN NEGR1 NOTCH2 NRAS NTRK1 NTRK2 PAX3 PDGFRB PIK3CA PIK3CB PPARG PRKN RAD21 RAD51C SLX4 SPEN TGFBR2 TOP2A TP53 ZNF217
Column: MOL2-19-2056-s001.xlsx-CTC-SGC-01b_m25-Biomarker

Genes (34): ALK ATR BLM CTNNA1 ERBB2 ETV1 ETV6 FANCE FANCI FGF2 FGF5 FGFR4 HSD3B1 KDM5A KIF5B KMT2A LAMP1 MDM4 MST1R NEGR1 NRAS NTRK1 NTRK2 PDGFRB PIK3CA PIK3CB PPARG PRKN RAD21 SLX4 SPEN TGFBR2 TP53 ZNF217
Column: MOL2-19-2056-s001.xlsx-Primary_Tumor_m1-Biomarker

Genes (43): ALK ATR BLM CTNNA1 ERBB2 ETV1 ETV6 FANCE FANCI FGF19 FGF2 FGF3 FGF4 FGF5 FGFR4 HSD3B1 KDM5A KIF5B KMT2A LAMP1 MDM4 MET MST1R NBN NEGR1 NRAS NTRK1 NTRK2 PAX3 PDGFRB PIK3CA PIK3CB PPARG PRKN RAD21 RAD51C SLX4 SPEN TGFBR2 TOP2A TP53 XIAP ZNF217
Column: MOL2-19-2056-s001.xlsx-Mammary_metastasis_m23-Biomarker

Genes (406): A2ML1 ABAT ABCA1 ABCB11 ABCC12 ABCC6 ABLIM2 ACE2 ACP5 ACSL4 ACSS3 ADA2 ADAM12 ADAM19 ADAMTS4 ADAMTSL3 ADGRL3 ADPRH AFF2 AGMAT AHR AKR1B10 AKR1C1 AKR1C2 AKT3 ALDH1A1 ALOX12B ALPL ANK2 APBB1IP APOL6 APOLD1 ARHGEF28 ARL11 ARMH1 ARNT2 ASPG ATP10D ATP8B3 B4GALNT2 BCL11B BDKRB2 BEST1 BHLHA15 BSND BST2 C2CD4A C2CD4B C6orf141 CACNA1I CALML3 CALML5 CAMKV CAMP CARD9 CARMIL2 CCDC152 CCL20 CCL5 CD14 CD19 CD74 CGAS CHAD CHADL CHST2 CKMT2 CLCNKA CLDN1 CLDN10 CLDN16 CLEC2L CLU CNTNAP4 COL16A1 COL9A2 COXFA4L3 CP CPT1C CSF1 CT45A10 CTNNB1 CYP39A1 CYP4Z1 DAPK1 DDO DDX60 DDX60L DENND2D DHX58 DLX3 DLX5 DNAI3 DNAJC12 DOCK8 DPYD DPYSL5 DTX4 DUOX2 DUOXA1 DUSP10 DZIP1L ECI2 ELN EMP1 EPB41L2 EPHA2 ERAP2 ERBB4 ESRRG ETV7 F2R FABP6 FADS1 FAIM2 FAM124B FAM131C FAM163B FAM43A FAS FAT2 FBLIM1 FBN3 FCGRT FCHO1 FCN2 FGD5 FGF2 FHL2 FMO2 FMO5 FRY FUT2 GABRR2 GAL3ST2 GALNTL6 GAS2L2 GBP1 GCNT2 GLIPR2 GLRA3 GLUL GLYATL1 GNG4 GPNMB GPRC5A GRIN2D GSDMD GSTT2B HERC6 HLA-DPA1 HLA-DRA HLA-DRB1 HLA-DRB5 HLA-F HMGA2 HMGCS2 HMX1 HOXB4 HOXB5 HOXB6 HOXB7 HOXB8 HPN HRH1 HS3ST6 HSD17B2 HSPB7 HYAL1 IFI27 IFI27L2 IFI35 IFI44 IFI6 IFIT5 IGFBP4 IGFBP5 IGSF21 IL15RA IL17RD IL17REL IL22RA1 IL33 IL34 IQGAP2 IRAK3 IRF9 ITGB6 ITPR1 JPH2 KANK3 KCNS1 KCP KIF1A KIF26B KLF15 KRT17 KRT5 KRT79 KRT86 KRTDAP LAMA4 LBP LCK LCN2 LDHD LGALS1 LGALS3BP LGALS7 LGALS7B LGALS9 LGI2 LGR6 LIF LONRF3 LOXL4 LRMDA LRRC55 LRRK2 LXN LYL1 LZTS1 MAB21L4 MATN2 MCAM MCOLN3 MISP MR1 MSRB3 MUC16 MUC20 MYADML2 MYCN MYEOV MYL9 NBL1 NEB NEU4 NHS NLRC5 NOX5 NPM2 NPW NR2F1 NRG2 NRN1 NRSN2 NSG1 NTN4 OAS2 OLFM2 OLFML3 P3H2 PADI3 PAPLN PARM1 PARP14 PARP9 PAX7 PCDHB8 PDE4B PDP1 PDPK1 PDZRN3 PEAR1 PECAM1 PGBD5 PIK3R5 PKP1 PLA2G2A PLAAT2 PLAAT3 PLAAT4 PLAC1 PLEKHD1 PLEKHS1 PLIN4 PLIN5 PLK2 PLS3 PLSCR1 PLXDC2 PMEPA1 PNMT PON3 POTEE PREX1 PRICKLE2 PROB1 PROCA1 PRR5L PRSS12 PSG4 PSMB8 PTPRE PTPRG PTPRN2 RAB31 RAB33A RAC2 RAPGEF3 RARRES1 RASGEF1B RBFOX3 RCSD1 REC8 RET RGL3 RGMA RGS6 RHOBTB3 RIMS1 RIMS2 RNF43 RPGRIP1 RTBDN S100A14 S100A16 SALL3 SAMD9 SAMD9L SCGB3A1 SCRN1 SERPINA1 SERPING1 SH3RF3 SHE SIX2 SLC11A1 SLC15A1 SLC16A2 SLC16A3 SLC35F4 SLC5A10 SLC6A14 SLCO4C1 SLIT2 SLITRK5 SMOC2 SNAP91 SNX7 SOD3 SORCS2 SOX2 SP100 SP140L SP6 SP8 SP9 SPAG8 SPOCD1 SPTB SPTBN5 SRARP STAT6 STEAP1B STEAP4 STS STXBP6 SULF2 SYNC TBX6 TDRD10 TEX14 TFF3 TG TGM2 THRSP THSD4 TLL2 TLR2 TLR3 TMC8 TMEM150C TMEM184A TMEM213 TMEM217 TMEM92 TNFRSF11A TNFRSF14 TNS1 TOX TP63 TPK1 TRABD2A TRAF1 TRANK1 TRIM55 TSHZ2 UBE2L6 UGT8 UNC13D USH1C VANGL2 VCAN VTCN1 WDR72 XAF1 ZFR2 ZIC1 ZIC4 ZNF501 ZNF502 ZNF648 ZNF704 ZPLD1
Column: MOL2-19-2056-s004.xlsx-TP14_TP25_edgeR_DEonly-GeneID

Paper: PMC12234380
